Paper: PMC9942993 (part 3 of 3)
Source: Rummagene, which extracts columns of genes from supplementary tables. Genes are given as human symbols even where the study used another organism, and not in the table's order.

Column: pone.0281645.s002.xlsx-AR-as_all-ENSEMBL
Caption: We identified 418 AR-associated genes (Fig 5 and **S1 Table**)  AR-associated genes.(XLSX)  Click here for additional data file
Genes (416): A1CF, ABCA1, ABCC11, ABTB1, ACP4, ACRBP, ACSL3, ACSM1, ADCY2, ADGRD1, ADGRF1, ADGRF5, ADGRG6, ADTRP, AFF3, AFP, AIFM3, AKR1C3, ALB, ALDH1A3, ALS2CL, ALX4, AMACR, AMIGO2, ANKRD22, APELA, APOL4, ASS1, ASZ1, ATOH1, ATOH8, ATP2B4, B3GALT5, BASP1, BBC3, BCL11A, BEAN1, BEX4, BHLHA15, BIRC3, BLNK, BMP2, BNIP5, BTN3A1, BTN3A2, BTN3A3, C10orf143, C12orf60, C14orf93, C16orf89, C17orf113, C1QTNF6, C1orf87, C22orf42, C2CD4C, C2orf81, CA11, CA8, CACNA1S, CALCOCO1, CALHM4, CAMK2N1, CAV1, CCDC160, CCDC28A, CCDC83, CCN5, CCNG2, CCR5, CCT6B, CD83, CDC14A, CDH10, CDH17, CDK6, CIMIP2B, CLC, CLU, COL14A1, COL16A1, COL17A1, COL27A1, COL28A1, COL4A3, COXFA4L3, CPA6, CPED1, CPNE8, CPNE9, CRISPLD1, CRYM, CTSF, CTTNBP2, CYBRD1, DACH1, DACT2, DAPK2, DDC, DDIT4, DHRS9, DIO1, DISP2, DOCK11, DRAM1, DUSP5, EAF2, EDN2, EFNB3, ELF5, ELMO1, EMID1, EMP1, ERG, ERP27, EVX1, FAM229B, FASN, FBN1, FBXO2, FCGRT, FEZ1, FKBP5, FN1, FNDC11, FOLH1, FOXO4, FREM2, FSD1, GALNT6, GAS2L2, GDAP1L1, GIMAP2, GIMAP6, GNB4, GNE, GNG2, GP2, GPER1, GPR149, GPR75, GPR85, GPRC5D, GPX2, GPX3, GRAMD1C, GRB10, GREM2, GSN, GTF2IRD2B, H2AJ, HABP2, HERC3, HIPK2, HK2, HOXC9, HS3ST3B1, HSD17B14, HTRA1, ID1, ID3, IFITM3, IGFBP3, IHH, IL2RG, INHBA, INSM2, IRF1, IRF8, ITM2A, IYD, JAK3, KCNA2, KLHDC8A, KLHL24, KRT14, KRT15, KRT2, KRT36, LAMA1, LAMC2, LASP1, LDAF1, LDLRAD1, LIFR, LIPM, LMNTD1, LRATD1, LRRC2, LRRC4, LRRN1, LRTM2, LTBP1, LTF, LUM, LURAP1L, LUZP2, LYPD6B, LYRM9, MAB21L4, MAF, MAN1A1, MAP3K6, MARCHF11, MATN2, MB, MBOAT2, MCAM, MDGA1, MED12L, MEP1A, MET, MGP, MLIP, MMP10, MR1, MSRB3, MUC13, MUCL1, MXI1, MYH13, MYO1E, MYZAP, N4BP2L1, NCAPD3, NECTIN4, NEURL1, NEURL3, NFATC4, NFKB2, NFKBIA, NIPSNAP3B, NNMT, NPR1, NR1H4, NR4A2, NRAP, NRIP3, NSG1, NTN4, OPRK1, OPTN, ORM2, P4HA3, PADI2, PAQR8, PARP8, PBXIP1, PCED1B, PDLIM3, PDZRN4, PECAM1, PEX10, PEX11G, PFKFB2, PGC, PGM5, PIGR, PIK3IP1, PKIB, PLA2G2A, PLA2G2F, PLA2G4D, PLA2G4E, PLA2G5, PLA2G7, PLAAT4, PLEKHG7, PLEKHS1, PLIN1, PLK2, PLOD2, PLSCR1, POF1B, POLR3GL, POU2F3, PPARGC1B, PPFIA2, PPM1N, PPP1R1A, PRAC1, PRKD1, PRSS3, PTGER4, PTPRM, RAI2, RAMP2, RASGEF1B, RASSF10, RBM24, RCAN2, REEP2, REG4, RELB, RFPL2, RGL3, RGS10, RHBDL3, RIIAD1, RNF144B, RNF212, ROR2, ROS1, RTN1, RXRG, S100A14, SALL2, SATB1, SCGB1D2, SCGN, SCUBE2, SDK1, SELENBP1, SEMA3G, SERPINA4, SERPINI1, SESN1, SFTPA2, SH3BGR, SHC2, SHH, SI, SLAMF9, SLC13A2, SLC15A2, SLC16A6, SLC22A11, SLC26A2, SLC2A3, SLC2A5, SLC30A10, SLC30A3, SLC3A1, SLC45A2, SLC4A10, SLC4A4, SLC5A1, SLC5A4, SLCO2A1, SMCO3, SMIM28, SMIM47, SNAI2, SNX22, SOBP, SOX2, SP100, SP110, SPACA9, SPINK1, SPMAP2, SPTLC3, ST18, ST7, STARD4, STEAP4, STING1, STK32A, STON1, SULT1C4, SYNGR3, SYTL2, SYTL5, TBC1D1, TCP11L2, TDRD6, TESPA1, TFRC, TGM3, THBS1, TLCD5, TMEM158, TMEM176B, TMEM200A, TMEM45A, TMEM45B, TMEM59L, TMPRSS2, TMPRSS4, TNFAIP3, TNFRSF10A, TNFSF10, TNFSF15, TNNT1, TPM2, TRIB1, TRIB2, TRIM29, TRIM54, TSPAN12, TSPAN19, TSPAN5, TTBK1, TTR, TUBA1A, TUBA3D, TUBA3E, TXNRD2, UBE2L6, UGT2B15, UGT2B17, UMODL1, UPK3A, VPS26B, VPS37D, VSTM2L, WNK4, WNT10B, WNT11, WNT2, WWTR1, YPEL3, ZBP1, ZBTB16, ZNF385B, ZNF761, ZYG11A

Column: pone.0281645.s002.xlsx-AR-as_all-SYMBOL
Caption: We identified 418 AR-associated genes (Fig 5 and **S1 Table**)  AR-associated genes.(XLSX)  Click here for additional data file
Genes (417): A1CF, ABCA1, ABCC11, ABTB1, ACP4, ACRBP, ACSL3, ACSM1, ADCY2, ADGRD1, ADGRF1, ADGRF5, ADGRG6, ADTRP, AFF3, AFP, AIFM3, AKR1C3, ALB, ALDH1A3, ALS2CL, ALX4, AMACR, AMIGO2, ANKRD22, APELA, APOL4, ASS1, ASZ1, ATOH1, ATOH8, ATP2B4, B3GALT5, BASP1, BBC3, BCL11A, BEAN1, BEX4, BHLHA15, BIRC3, BLNK, BMP2, BNIP5, BTN3A1, BTN3A2, BTN3A3, C10orf143, C12orf60, C14orf93, C16orf89, C17orf113, C1QTNF6, C1orf87, C22orf42, C2CD4C, C2orf81, CA11, CA8, CACNA1S, CALCOCO1, CALHM4, CAMK2N1, CAV1, CCDC160, CCDC28A, CCDC83, CCN5, CCNG2, CCR5, CCT6B, CD83, CDC14A, CDH10, CDH17, CDK6, CIMIP2B, CLC, CLU, COL14A1, COL16A1, COL17A1, COL27A1, COL28A1, COL4A3, COXFA4L3, CPA6, CPED1, CPNE8, CPNE9, CRISPLD1, CRYM, CTSF, CTTNBP2, CYBRD1, DACH1, DACT2, DAPK2, DDC, DDIT4, DHRS9, DIO1, DISP2, DOCK11, DRAM1, DUSP5, EAF2, EDN2, EFNB3, ELF5, ELMO1, EMID1, EMP1, ERG, ERP27, EVX1, FAM229B, FASN, FBN1, FBXO2, FCGRT, FEZ1, FKBP5, FN1, FNDC11, FOLH1, FOXO4, FREM2, FSD1, GALNT6, GAS2L2, GDAP1L1, GIMAP2, GIMAP6, GNB4, GNE, GNG2, GP2, GPER1, GPR149, GPR75, GPR85, GPRC5D, GPX2, GPX3, GRAMD1C, GRB10, GREM2, GSN, GTF2IRD2B, H2AJ, HABP2, HERC3, HIPK2, HK2, HOXC9, HS3ST3B1, HSD17B14, HTRA1, ID1, ID3, IFITM3, IGFBP3, IHH, IL2RG, INHBA, INSM2, IRF1, IRF8, ITM2A, IYD, JAK3, KCNA2, KLHDC8A, KLHL24, KRT14, KRT15, KRT2, KRT36, LAMA1, LAMC2, LASP1, LDAF1, LDLRAD1, LIFR, LIPM, LMNTD1, LRATD1, LRRC2, LRRC4, LRRN1, LRTM2, LTBP1, LTF, LUM, LURAP1L, LUZP2, LYPD6B, LYRM9, MAB21L4, MAF, MAN1A1, MAP3K6, MARCHF11, MATN2, MB, MBOAT2, MCAM, MDGA1, MED12L, MEP1A, MET, MGP, MLIP, MMP10, MR1, MSRB3, MUC13, MUCL1, MXI1, MYH13, MYO1E, MYZAP, N4BP2L1, NCAPD3, NECTIN4, NEURL1, NEURL3, NFATC4, NFKB2, NFKBIA, NIPSNAP3B, NNMT, NPR1, NR1H4, NR4A2, NRAP, NRIP3, NSG1, NTN4, OPRK1, OPTN, ORM2, P4HA3, PADI2, PAK6, PAQR8, PARP8, PBXIP1, PCED1B, PDLIM3, PDZRN4, PECAM1, PEX10, PEX11G, PFKFB2, PGC, PGM5, PIGR, PIK3IP1, PKIB, PLA2G2A, PLA2G2F, PLA2G4D, PLA2G4E, PLA2G5, PLA2G7, PLAAT4, PLEKHG7, PLEKHS1, PLIN1, PLK2, PLOD2, PLSCR1, POF1B, POLR3GL, POU2F3, PPARGC1B, PPFIA2, PPM1N, PPP1R1A, PRAC1, PRKD1, PRSS3, PTGER4, PTPRM, RAI2, RAMP2, RASGEF1B, RASSF10, RBM24, RCAN2, REEP2, REG4, RELB, RFLNA, RFPL2, RGL3, RGS10, RHBDL3, RIIAD1, RNF144B, RNF212, ROR2, ROS1, RTN1, RXRG, S100A14, SALL2, SATB1, SCGB1D2, SCGN, SCUBE2, SDK1, SELENBP1, SEMA3G, SERPINA4, SERPINI1, SESN1, SFTPA2, SH3BGR, SHC2, SHH, SI, SLAMF9, SLC13A2, SLC15A2, SLC16A6, SLC22A11, SLC26A2, SLC2A3, SLC2A5, SLC30A10, SLC30A3, SLC3A1, SLC45A2, SLC4A10, SLC4A4, SLC5A1, SLC5A4, SLCO2A1, SMCO3, SMIM28, SNAI2, SNX22, SOBP, SOX2, SP100, SP110, SPACA9, SPINK1, SPMAP2, SPTLC3, ST18, ST7, STARD4, STEAP4, STING1, STK32A, STON1, SULT1C4, SYNGR3, SYTL2, SYTL5, TBC1D1, TCP11L2, TDRD6, TESPA1, TFRC, TGM3, THBS1, TLCD5, TMEM158, TMEM176B, TMEM200A, TMEM45A, TMEM45B, TMEM59L, TMPRSS2, TMPRSS4, TNFAIP3, TNFRSF10A, TNFSF10, TNFSF15, TNNT1, TPM2, TRIB1, TRIB2, TRIM29, TRIM54, TSPAN12, TSPAN19, TSPAN5, TTBK1, TTR, TUBA1A, TUBA3D, TUBA3E, TXNRD2, UBE2L6, UGT2B15, UGT2B17, UMODL1, UPK3A, VPS26B, VPS37D, VSTM2L, WNK4, WNT10B, WNT11, WNT2, WWTR1, YPEL3, ZBP1, ZBTB16, ZNF385B, ZNF761, ZYG11A

Column: pone.0281645.s002.xlsx-AR-as_adaptive-ENSEMBL
Caption: We identified 418 AR-associated genes (Fig 5 and **S1 Table**)  AR-associated genes.(XLSX)  Click here for additional data file
Genes (133): A1CF, ACRBP, ADCY2, ADGRD1, AIFM3, AKR1C3, ALS2CL, AMIGO2, B3GALT5, BCL11A, BMP2, BNIP5, C2CD4C, CA11, CCDC28A, CCN5, CD83, CDH17, CLC, COL27A1, COL28A1, CPNE9, CRISPLD1, CYBRD1, DACT2, DDC, DHRS9, DIO1, ERP27, FBXO2, FCGRT, FEZ1, FN1, FSD1, GALNT6, GAS2L2, GDAP1L1, GIMAP2, GIMAP6, GPER1, GPR149, GPX2, GPX3, GRB10, GREM2, GSN, GTF2IRD2B, HABP2, HERC3, HSD17B14, ID3, IFITM3, IL2RG, INSM2, IRF8, JAK3, KCNA2, KLHDC8A, KRT36, LDAF1, LDLRAD1, LRTM2, LURAP1L, MARCHF11, MATN2, MLIP, MR1, MSRB3, MUC13, MYZAP, N4BP2L1, NEURL1, NEURL3, NR1H4, NRAP, OPTN, P4HA3, PADI2, PDLIM3, PEX10, PEX11G, PGM5, PIGR, PLA2G2F, PLAAT4, PLIN1, PLSCR1, POF1B, PPARGC1B, PPM1N, PRAC1, PRSS3, PTGER4, RAMP2, RASSF10, REG4, RELB, RIIAD1, RNF212, RXRG, S100A14, SCGB1D2, SCGN, SERPINA4, SHC2, SHH, SLC15A2, SLC30A3, SOX2, SP100, SPACA9, SPINK1, SPMAP2, STK32A, SYNGR3, TBC1D1, TGM3, THBS1, TMEM158, TMEM176B, TMPRSS4, TNNT1, TRIM54, TTBK1, UBE2L6, UGT2B15, UGT2B17, UPK3A, VPS37D, VSTM2L, WNK4, WNT11, ZBTB16

Column: pone.0281645.s002.xlsx-AR-as_adaptive-SYMBOL
Caption: We identified 418 AR-associated genes (Fig 5 and **S1 Table**)  AR-associated genes.(XLSX)  Click here for additional data file
Genes (134): A1CF, ACRBP, ADCY2, ADGRD1, AIFM3, AKR1C3, ALS2CL, AMIGO2, B3GALT5, BCL11A, BMP2, BNIP5, C2CD4C, CA11, CCDC28A, CCN5, CD83, CDH17, CLC, COL27A1, COL28A1, CPNE9, CRISPLD1, CYBRD1, DACT2, DDC, DHRS9, DIO1, ERP27, FBXO2, FCGRT, FEZ1, FN1, FSD1, GALNT6, GAS2L2, GDAP1L1, GIMAP2, GIMAP6, GPER1, GPR149, GPX2, GPX3, GRB10, GREM2, GSN, GTF2IRD2B, HABP2, HERC3, HSD17B14, ID3, IFITM3, IL2RG, INSM2, IRF8, JAK3, KCNA2, KLHDC8A, KRT36, LDAF1, LDLRAD1, LRTM2, LURAP1L, MARCHF11, MATN2, MLIP, MR1, MSRB3, MUC13, MYZAP, N4BP2L1, NEURL1, NEURL3, NR1H4, NRAP, OPTN, P4HA3, PADI2, PDLIM3, PEX10, PEX11G, PGM5, PIGR, PLA2G2F, PLAAT4, PLIN1, PLSCR1, POF1B, PPARGC1B, PPM1N, PRAC1, PRSS3, PTGER4, RAMP2, RASSF10, REG4, RELB, RFLNA, RIIAD1, RNF212, RXRG, S100A14, SCGB1D2, SCGN, SERPINA4, SHC2, SHH, SLC15A2, SLC30A3, SOX2, SP100, SPACA9, SPINK1, SPMAP2, STK32A, SYNGR3, TBC1D1, TGM3, THBS1, TMEM158, TMEM176B, TMPRSS4, TNNT1, TRIM54, TTBK1, UBE2L6, UGT2B15, UGT2B17, UPK3A, VPS37D, VSTM2L, WNK4, WNT11, ZBTB16

Column: pone.0281645.s002.xlsx-AR-as_non-adaptive-ENSEMBL; pone.0281645.s002.xlsx-AR-as_non-adaptive-SYMBOL
Caption: We identified 418 AR-associated genes (Fig 5 and **S1 Table**)  AR-associated genes.(XLSX)  Click here for additional data file
Genes (189): ABCA1, ABCC11, ADGRF1, ADGRF5, ADGRG6, ADTRP, AFF3, AFP, ALB, ALDH1A3, ALX4, ANKRD22, APELA, APOL4, ASS1, ASZ1, ATOH1, ATOH8, ATP2B4, BASP1, BEAN1, BEX4, BHLHA15, BTN3A1, BTN3A2, BTN3A3, C12orf60, C14orf93, C22orf42, CA8, CALCOCO1, CCDC160, CCDC83, CCNG2, CDC14A, CDK6, CIMIP2B, COL14A1, COL17A1, COL4A3, COXFA4L3, CPA6, CPED1, CPNE8, CRYM, CTSF, CTTNBP2, DACH1, DDIT4, DISP2, DOCK11, DRAM1, DUSP5, EAF2, EDN2, ELF5, ELMO1, EMID1, EMP1, FAM229B, FKBP5, FNDC11, FOXO4, FREM2, GNB4, GNE, GNG2, GPR75, GPR85, GPRC5D, GRAMD1C, H2AJ, HIPK2, HK2, HOXC9, IHH, INHBA, IYD, KLHL24, KRT14, KRT15, LAMA1, LAMC2, LIPM, LMNTD1, LRRN1, LTBP1, LUM, LUZP2, LYPD6B, MAF, MAN1A1, MB, MCAM, MDGA1, MED12L, MGP, MXI1, MYO1E, NCAPD3, NECTIN4, NFATC4, NIPSNAP3B, NNMT, NPR1, NR4A2, NRIP3, ORM2, PARP8, PBXIP1, PDZRN4, PFKFB2, PGC, PIK3IP1, PKIB, PLA2G4D, PLA2G4E, PLA2G5, PLA2G7, PLEKHG7, PLEKHS1, PLK2, PLOD2, POU2F3, PPFIA2, PPP1R1A, PTPRM, RBM24, REEP2, RFPL2, RGL3, ROS1, RTN1, SALL2, SDK1, SELENBP1, SEMA3G, SERPINI1, SESN1, SH3BGR, SI, SLAMF9, SLC13A2, SLC2A3, SLC2A5, SLC30A10, SLC3A1, SLC45A2, SLC4A10, SLC4A4, SLC5A1, SLC5A4, SLCO2A1, SMIM28, SNAI2, SOBP, SP110, ST18, ST7, STARD4, STEAP4, SULT1C4, SYTL2, SYTL5, TCP11L2, TDRD6, TESPA1, TFRC, TLCD5, TMEM45A, TMEM59L, TMPRSS2, TNFRSF10A, TPM2, TRIB1, TRIB2, TSPAN5, TTR, TUBA3E, TXNRD2, UMODL1, VPS26B, WNT10B, WNT2, WWTR1, YPEL3, ZBP1, ZNF385B, ZNF761

Column: pone.0281645.s002.xlsx-AR-as_adaptive_as_lost-ENSEMBL; pone.0281645.s002.xlsx-AR-as_adaptive_as_lost-SYMBOL
Caption: We identified 418 AR-associated genes (Fig 5 and **S1 Table**)  AR-associated genes.(XLSX)  Click here for additional data file
Genes (38): A1CF, BNIP5, CPNE9, CRISPLD1, GAS2L2, GPR149, GPX2, GREM2, HABP2, ID3, IFITM3, IL2RG, INSM2, JAK3, MARCHF11, MATN2, MLIP, NR1H4, P4HA3, PEX11G, PGM5, PIGR, PLAAT4, PLIN1, POF1B, PRSS3, RIIAD1, S100A14, SOX2, SPINK1, SYNGR3, TBC1D1, TMEM158, TNNT1, UGT2B15, UGT2B17, UPK3A, WNT11

Column: pone.0281645.s002.xlsx-AR_as_non-adaptive_as_lost-ENSEMBL; pone.0281645.s002.xlsx-AR_as_non-adaptive_as_lost-SYMBOL
Caption: We identified 418 AR-associated genes (Fig 5 and **S1 Table**)  AR-associated genes.(XLSX)  Click here for additional data file
Genes (9): CCDC160, CPNE8, EDN2, GPR75, HOXC9, MB, SH3BGR, SLC13A2, ST18

Column: pone.0281645.s002.xlsx-AR_as_all_as_lost-ENSEMBL; pone.0281645.s002.xlsx-AR_as_all_as_lost-SYMBOL
Caption: We identified 418 AR-associated genes (Fig 5 and **S1 Table**)  AR-associated genes.(XLSX)  Click here for additional data file
Genes (55): A1CF, BNIP5, CACNA1S, CCDC160, CPNE8, CPNE9, CRISPLD1, EDN2, FBN1, GAS2L2, GPR149, GPR75, GPX2, GREM2, HABP2, HOXC9, ID3, IFITM3, IL2RG, INSM2, JAK3, MAB21L4, MARCHF11, MATN2, MB, MLIP, NFKBIA, NR1H4, P4HA3, PAQR8, PECAM1, PEX11G, PGM5, PIGR, PLAAT4, PLIN1, POF1B, POLR3GL, PRSS3, RIIAD1, S100A14, SH3BGR, SLC13A2, SOX2, SPINK1, ST18, SYNGR3, TBC1D1, TMEM158, TNFAIP3, TNNT1, UGT2B15, UGT2B17, UPK3A, WNT11

Column: pone.0281645.s002.xlsx-AR_as_adaptive_as_maint-ENSEMBL; pone.0281645.s002.xlsx-AR_as_adaptive_as_maint-SYMBOL
Caption: We identified 418 AR-associated genes (Fig 5 and **S1 Table**)  AR-associated genes.(XLSX)  Click here for additional data file
Genes (34): ADCY2, AKR1C3, AMIGO2, BMP2, CA11, CCDC28A, CDH17, CYBRD1, ERP27, FCGRT, FN1, GIMAP2, GPX3, GSN, HERC3, HSD17B14, LDLRAD1, MYZAP, N4BP2L1, NEURL1, NEURL3, OPTN, PDLIM3, RASSF10, RELB, SCGB1D2, SHH, SLC15A2, SPMAP2, STK32A, TMPRSS4, TTBK1, VPS37D, WNK4

Column: pone.0281645.s002.xlsx-AR_as_non-adaptive_as_maint-ENSEMBL; pone.0281645.s002.xlsx-AR_as_non-adaptive_as_maint-SYMBOL
Caption: We identified 418 AR-associated genes (Fig 5 and **S1 Table**)  AR-associated genes.(XLSX)  Click here for additional data file
Genes (129): ABCC11, ADGRF1, ADGRF5, ADGRG6, ADTRP, AFF3, ALB, ALDH1A3, ALX4, APELA, APOL4, ASZ1, ATOH1, ATP2B4, BASP1, BEAN1, BTN3A1, BTN3A2, BTN3A3, C12orf60, C14orf93, C22orf42, CA8, CALCOCO1, CCDC83, CCNG2, CDC14A, CDK6, CIMIP2B, COL14A1, COL17A1, COXFA4L3, CPA6, CPED1, CTTNBP2, DACH1, DISP2, EAF2, ELF5, ELMO1, EMID1, EMP1, FKBP5, FREM2, GNB4, GNG2, GPR85, GRAMD1C, IHH, INHBA, KLHL24, LAMA1, LAMC2, LMNTD1, LRRN1, LTBP1, LUM, LYPD6B, MAF, MAN1A1, MCAM, MDGA1, MED12L, MXI1, MYO1E, NCAPD3, NIPSNAP3B, NNMT, NPR1, NR4A2, ORM2, PARP8, PDZRN4, PFKFB2, PGC, PIK3IP1, PKIB, PLA2G4D, PLA2G4E, PLEKHG7, PLEKHS1, POU2F3, PPFIA2, PPP1R1A, PTPRM, RBM24, REEP2, RFPL2, RGL3, ROS1, RTN1, SALL2, SDK1, SERPINI1, SESN1, SI, SLC2A3, SLC2A5, SLC3A1, SLC45A2, SLC4A10, SLC4A4, SLC5A1, SLC5A4, SLCO2A1, SMIM28, SNAI2, SOBP, ST7, STARD4, STEAP4, SYTL2, SYTL5, TDRD6, TESPA1, TLCD5, TMEM59L, TMPRSS2, TPM2, TRIB1, TRIB2, TUBA3E, VPS26B, WNT10B, WNT2, WWTR1, YPEL3, ZBP1, ZNF761

Column: pone.0281645.s002.xlsx-AR_as_all_as_maintained-ENSEMBL
Caption: We identified 418 AR-associated genes (Fig 5 and **S1 Table**)  AR-associated genes.(XLSX)  Click here for additional data file
Genes (214): ABCC11, ABTB1, ACP4, ACSL3, ACSM1, ADCY2, ADGRF1, ADGRF5, ADGRG6, ADTRP, AFF3, AKR1C3, ALB, ALDH1A3, ALX4, AMACR, AMIGO2, APELA, APOL4, ASZ1, ATOH1, ATP2B4, BASP1, BBC3, BEAN1, BLNK, BMP2, BTN3A1, BTN3A2, BTN3A3, C12orf60, C14orf93, C16orf89, C1QTNF6, C1orf87, C22orf42, CA11, CA8, CALCOCO1, CAMK2N1, CCDC28A, CCDC83, CCNG2, CDC14A, CDH10, CDH17, CDK6, CIMIP2B, COL14A1, COL16A1, COL17A1, COXFA4L3, CPA6, CPED1, CTTNBP2, CYBRD1, DACH1, DISP2, EAF2, EFNB3, ELF5, ELMO1, EMID1, EMP1, ERG, ERP27, EVX1, FCGRT, FKBP5, FN1, FOLH1, FREM2, GIMAP2, GNB4, GNG2, GP2, GPR85, GPX3, GRAMD1C, GSN, HERC3, HS3ST3B1, HSD17B14, HTRA1, IGFBP3, IHH, INHBA, ITM2A, KLHL24, LAMA1, LAMC2, LASP1, LDLRAD1, LIFR, LMNTD1, LRRC4, LRRN1, LTBP1, LTF, LUM, LYPD6B, MAF, MAN1A1, MBOAT2, MCAM, MDGA1, MED12L, MET, MMP10, MUCL1, MXI1, MYH13, MYO1E, MYZAP, N4BP2L1, NCAPD3, NEURL1, NEURL3, NIPSNAP3B, NNMT, NPR1, NR4A2, NSG1, NTN4, OPRK1, OPTN, ORM2, PARP8, PDLIM3, PDZRN4, PFKFB2, PGC, PIK3IP1, PKIB, PLA2G2A, PLA2G4D, PLA2G4E, PLEKHG7, PLEKHS1, POU2F3, PPFIA2, PPP1R1A, PTPRM, RAI2, RASSF10, RBM24, RCAN2, REEP2, RELB, RFPL2, RGL3, ROS1, RTN1, SALL2, SATB1, SCGB1D2, SCUBE2, SDK1, SERPINI1, SESN1, SHH, SI, SLC15A2, SLC16A6, SLC26A2, SLC2A3, SLC2A5, SLC3A1, SLC45A2, SLC4A10, SLC4A4, SLC5A1, SLC5A4, SLCO2A1, SMIM28, SMIM47, SNAI2, SNX22, SOBP, SPMAP2, SPTLC3, ST7, STARD4, STEAP4, STING1, STK32A, SYTL2, SYTL5, TDRD6, TESPA1, TLCD5, TMEM59L, TMPRSS2, TMPRSS4, TNFSF15, TPM2, TRIB1, TRIB2, TSPAN12, TSPAN19, TTBK1, TUBA1A, TUBA3D, TUBA3E, VPS26B, VPS37D, WNK4, WNT10B, WNT2, WWTR1, YPEL3, ZBP1, ZNF761, ZYG11A

Column: pone.0281645.s002.xlsx-AR_as_all_as_maintained-SYMBOL
Caption: We identified 418 AR-associated genes (Fig 5 and **S1 Table**)  AR-associated genes.(XLSX)  Click here for additional data file
Genes (213): ABCC11, ABTB1, ACP4, ACSL3, ACSM1, ADCY2, ADGRF1, ADGRF5, ADGRG6, ADTRP, AFF3, AKR1C3, ALB, ALDH1A3, ALX4, AMACR, AMIGO2, APELA, APOL4, ASZ1, ATOH1, ATP2B4, BASP1, BBC3, BEAN1, BLNK, BMP2, BTN3A1, BTN3A2, BTN3A3, C12orf60, C14orf93, C16orf89, C1QTNF6, C1orf87, C22orf42, CA11, CA8, CALCOCO1, CAMK2N1, CCDC28A, CCDC83, CCNG2, CDC14A, CDH10, CDH17, CDK6, CIMIP2B, COL14A1, COL16A1, COL17A1, COXFA4L3, CPA6, CPED1, CTTNBP2, CYBRD1, DACH1, DISP2, EAF2, EFNB3, ELF5, ELMO1, EMID1, EMP1, ERG, ERP27, EVX1, FCGRT, FKBP5, FN1, FOLH1, FREM2, GIMAP2, GNB4, GNG2, GP2, GPR85, GPX3, GRAMD1C, GSN, HERC3, HS3ST3B1, HSD17B14, HTRA1, IGFBP3, IHH, INHBA, ITM2A, KLHL24, LAMA1, LAMC2, LASP1, LDLRAD1, LIFR, LMNTD1, LRRC4, LRRN1, LTBP1, LTF, LUM, LYPD6B, MAF, MAN1A1, MBOAT2, MCAM, MDGA1, MED12L, MET, MMP10, MUCL1, MXI1, MYH13, MYO1E, MYZAP, N4BP2L1, NCAPD3, NEURL1, NEURL3, NIPSNAP3B, NNMT, NPR1, NR4A2, NSG1, NTN4, OPRK1, OPTN, ORM2, PARP8, PDLIM3, PDZRN4, PFKFB2, PGC, PIK3IP1, PKIB, PLA2G2A, PLA2G4D, PLA2G4E, PLEKHG7, PLEKHS1, POU2F3, PPFIA2, PPP1R1A, PTPRM, RAI2, RASSF10, RBM24, RCAN2, REEP2, RELB, RFPL2, RGL3, ROS1, RTN1, SALL2, SATB1, SCGB1D2, SCUBE2, SDK1, SERPINI1, SESN1, SHH, SI, SLC15A2, SLC16A6, SLC26A2, SLC2A3, SLC2A5, SLC3A1, SLC45A2, SLC4A10, SLC4A4, SLC5A1, SLC5A4, SLCO2A1, SMIM28, SNAI2, SNX22, SOBP, SPMAP2, SPTLC3, ST7, STARD4, STEAP4, STING1, STK32A, SYTL2, SYTL5, TDRD6, TESPA1, TLCD5, TMEM59L, TMPRSS2, TMPRSS4, TNFSF15, TPM2, TRIB1, TRIB2, TSPAN12, TSPAN19, TTBK1, TUBA1A, TUBA3D, TUBA3E, VPS26B, VPS37D, WNK4, WNT10B, WNT2, WWTR1, YPEL3, ZBP1, ZNF761, ZYG11A

Column: pone.0281645.s002.xlsx-non-AR_as_all_as_gained-ENSEMBL; pone.0281645.s002.xlsx-non-AR_as_all_as_gained-SYMBOL
Caption: We identified 418 AR-associated genes (Fig 5 and **S1 Table**)  AR-associated genes.(XLSX)  Click here for additional data file
Genes (151): ABCC5, ACE, ADAM7, ADAMTSL1, ADCY7, ADGRB1, ADGRB2, ADH1C, AGBL1, AGR3, AKAP6, ALOX12B, AMPH, APOH, ARHGAP26, ARMCX4, ASIC1, ASPHD2, ATP11C, AZGP1, B3GNT6, BCHE, BCORL1, CD109, CD200, CEACAM1, CEMIP, CFAP251, CNTFR, CPM, CST4, CXCL11, CXCL8, CYP4F12, DBI, DDN, DHRS2, DNAI4, DOC2A, DSC1, EBP, EHHADH, EPHB6, ETV4, F5, FABP5, FAM107A, FCGBP, FDFT1, FKBP1B, GASK1A, GCNT3, GCOM1, GDF15, GLS2, GPC6, GPR162, GRIA2, GRIP2, GUCA2A, H1-2, H2AC6, H2BC11, H2BC21, HDAC9, HEG1, HES1, IGSF23, IL20RA, KCNAB2, KCNB1, KCNK15, KDELR3, LMTK1, LRRC36, LRRN2, LYZ, MAP2, MICAL1, MYO7A, NAV1, NOS1, NOSTRIN, NRCAM, NUDT6, NUTM2D, OBSCN, OCLN, ODAM, OGDHL, P2RY1, P4HA2, PANX2, PCDH19, PDGFRB, PDZD7, PEG10, PGCKA1, PHGR1, PLCXD3, PLEKHH2, RAET1E, RGMA, RHAG, RHBDL1, ROBO1, RUNX1, S100P, SDK2, SDR9C7, SERPIND1, SH3RF2, SIRPA, SLA2, SLC1A1, SLC27A6, SLC30A2, SLPI, SNED1, SPARC, SPHK1, SPINK8, SPRED3, SSTR5, STUM, SUPT3H, SYT1, SYT9, TAFA2, TCAF2, TESC, TGM4, THSD4, TLCD3B, TLR5, TMPRSS11F, TMTC1, TNFAIP8, TOX, TRERF1, TRIM63, TUBB4A, UBA7, UGT2B11, UGT2B28, UNC80, VWA5B1, WNT16, WNT5A, WNT8B, ZMAT1
